Gene lists read by software from the paper's tables and supplementary files (Rummagene). Names were converted to human gene symbols, whatever the organism studied; row order is not kept.

Genes (7): ABCB1 ABCC2 CYP3A4 CYP3A5 EPHX1 NR1I2 UGT2B7
Column: v1.xml-Table_2-Gene

Paper: PMC3570048
